Paper: PMC7069460
Source: Rummagene, which extracts columns of genes from supplementary tables. Genes are given as human symbols even where the study used another organism, and not in the table's order.

Column: ad-11-2-390.nxml--Transporter
Caption: ABC transporters are involved in AD pathology directly or indirectly (**Table 1**)  An overview of the SLC and ABC transporters in the brain, with the proposed relevance to AD pathologyEAAT1/2GLUT1ABCB1ABCG2ABCG4ABCA1ABCA7ABCC1
Genes (7): ABCA1, ABCA7, ABCB1, ABCC1, ABCG2, ABCG4, SLC2A1
